Paper: PMC5830339
Source: Rummagene, which extracts columns of genes from supplementary tables. Genes are given as human symbols even where the study used another organism, and not in the table's order.

Column: 12920_2018_340_MOESM1_ESM.xlsx-Table_E3_Single_AETRI_Exp-Gene_Symbol; 12920_2018_340_MOESM1_ESM.xlsx-Table_E6_Fold_Single-MultAETRIs-Gene_Symbol_y
Caption: culture medium were used. A large number of genes (n = 4354; FC ≥ **1**)  Table S1. In Vivo Transcriptome. Table S2. Enrichment In Vitro. Table S3: Single AETRI Exp. Table S4. Enrichment Single AETRI. Table S5. Networks Single AETRI. Table S6. Fold Single-MultAETRIs. Table S7. Enrichment Discordant. Table S8. Network Discordant. Table S9. Transcriptome Baseline. Table S10. Enrichment Baseline. These tables contain the full reports for gene expression differences between the experimental conditions described in the main text, gene enrichment analyses and network analyses. (XLSX 730 kb)
Genes (219): ACSL1 ADA2 ADAP2 AIF1 AIM2 ANXA4 ARRB1 ATOX1 BCL11B BLVRA BST1 BST2 BTG2 C1QA C1QB C2 C3AR1 CAPZB CASP1 CBR1 CCL2 CCR2 CD14 CD300C CD36 CD38 CFD CHMP5 CKS1B CTNNA1 CTSC CTSD CTSL CYBB DDX60 DECR1 DESI1 DPYSL2 DRAP1 DSE DYRK2 DYSF EAF2 EEF2 EEIG1 EIF2AK2 EIF3L EIF4B ERP44 FBL FCGR2A FCGR2C FCGR3B FCN1 FFAR2 FGL2 FKBP1A G6PD GBP1 GIMAP4 GLIPR1 GNG5 GNS GOLGA8A GPRASP1 GRINA H1-0 H2AZ2 HERC5 HERC6 HEXB HK3 HPSE HTATIP2 ID3 IDH2 IFI16 IFI27 IFI35 IFI44 IFI44L IFI6 IFIH1 IFIT1 IFIT2 IFIT3 IFITM1 IFITM2 IFITM3 IGFBP7 IL15 IL23A IPO5 IRF4 IRF7 IRF9 ISG15 ISG20 ITGB2 JAK2 KIAA0930 KLHDC2 LAMP2 LAMP3 LAP3 LDHB LGALS3BP LGALS9 LILRA1 LILRA2 LILRA3 LILRA6 LILRB1 LILRB2 LILRB4 LRIG1 LST1 LY6E MARCKS MBNL2 MNDA MS4A4A MSRB2 MT2A MTHFD2 MVP MX1 MX2 MYD88 MYOF NADK NAGK NAPA NCF4 NDUFS7 NMI NUCB1 OAS1 OAS2 OAS3 OASL PARP12 PCNA PDIA6 PDXK PIK3IP1 PIK3R1 PILRA PLAC8 PLBD1 PLSCR1 PRCP PRDX4 PSMB10 PSMB2 PSMB9 PSME2 PTPN6 RAB8A RBCK1 RGS1 RIGI RIN2 RNASE2 RNASE6 RPL10A RPL22 RSAD2 S100A4 S100A8 S100A9 SAMD4A SCARB2 SCO2 SECTM1 SELL SERPINA1 SERPING1 SHFL SIGLEC1 SIGLEC7 SLC22A4 SLC2A6 SLC7A6 SMCO4 SP110 SPATS2L SPRY2 SPTLC2 SQOR STAB1 STAT1 STOM TAPBPL TCF7L2 TCN2 TFEC TGOLN2 TIMP2 TJP2 TLR2 TMT1A TNFRSF17 TNFSF10 TOR1B TPP1 TRAF1 TREX1 TRIM22 TXN TYMP TYMS UBE2L6 UBXN7 USP18 VAMP5 VRK2 WARS1 XAF1

Column: 12920_2018_340_MOESM1_ESM.xlsx-Table_E9_Transcriptome_Baseline-Gene_Symbol
Genes (789): AAGAB ABCF2 ACAA2 ACADM ACAP2 ACLY ACSL1 ACSL4 ACSL5 ACTR2 ACTR3 ADA2 ADAM10 ADAP2 ADCY7 ADCY9 ADGRE1 ADGRE2 AGA AGFG1 AGTPBP1 AHCYL1 AHNAK AIF1 AIM2 AK2 AKR1C3 ALDH2 ALG8 ALOX5 ANKRD27 ANPEP ANXA2 ANXA4 ANXA5 AOAH APAF1 APBA2 APIP APLP2 APMAP ARAP2 ARF3 ARFGAP3 ARFIP1 ARHGEF40 ARID1A ARL5A ARPC1B ARPC5 ASAH1 ASAP1 ASGR1 ASGR2 ASMTL ASXL1 ATF1 ATG3 ATG7 ATMIN ATOX1 ATP10D ATP1B3 ATP6AP2 ATP6V0E1 ATP6V1A ATP6V1B2 ATP6V1C1 ATP6V1D B4GALT5 BCKDK BCL2L13 BCL6 BHLHE40 BICRAL BID BLCAP BLTP3B BLVRA BST2 BTBD3 BZW1 C1QA CACNA1I CACNA2D3 CALCOCO2 CALML4 CALR CAMK4 CAMSAP1 CANX CAP1 CAPZA2 CAPZB CARD8 CARS2 CASP1 CAST CBFB CBX1 CCDC90B CCPG1 CCR2 CCSER2 CCT5 CCT6A CD163 CD164 CD1D CD300A CD300C CD33 CD36 CD53 CD58 CD6 CD63 CD93 CDC42EP3 CDK19 CDKN1A CDKN1C CEP15 CFP CHCHD3 CHMP5 CHMP7 CHN2 CHP1 CHST15 CHST2 CHSY1 CKS2 CLEC4A CLEC4E CLIC1 CLIC3 CLIP1 CLMN CNDP2 COA3 COG5 COMMD8 COMT COPS7A COQ2 COX15 CPD CPNE1 CPNE3 CPT1A CR1 CREBL2 CREG1 CRISPLD2 CSF2RA CSNK1A1 CST3 CSTA CTBP1 CTBP2 CTNNA1 CTSB CTSC CTSD CTSO CTSS CX3CR1 CXCL1 CYB5R4 CYBB CYFIP1 CYP1B1 CYRIA DAD1 DAPK1 DBI DCTN1 DDIT4 DECR1 DEK DENND1A DENND5A DENR DERA DFFB DGKA DIAPH2 DMXL2 DNAJB6 DNAJC13 DPAGT1 DPYD DPYSL2 DSE DUSP1 DUSP22 DUSP6 DYNC1I2 E2F3 EAF2 ECPAS EEIG1 EFCAB14 EGR1 EIF3J EIF4E2 EIF4G3 ELAVL1 ENPP4 ENTPD1 ENY2 EPB41L3 EPS15 ERAP1 EREG ERP44 ETS2 EVI2A EVI2B EVI5 EXT2 F5 FAM120A FANCL FBXL5 FBXO28 FCGR2A FCN1 FES FEZ1 FEZ2 FGL2 FGR FHIT FHL1 FKBP15 FKBP1A FLI1 FLT3LG FLVCR2 FOS FPR1 G3BP1 GAA GALC GALNT1 GALNT10 GALNT2 GALNT7 GAS7 GASK1B GATAD1 GBE1 GBP1 GCA GCH1 GCLC GIMAP4 GK GLB1 GLIPR1 GLRX GM2A GMPR2 GNA15 GNAI2 GNAI3 GNB1 GNG10 GNG5 GNPTAB GNS GOLM1 GPRASP1 GRB2 GRK3 GRN GSE1 GTF2H1 GYG1 GZMA GZMK H3-3A HADHB HAL HBEGF HCK HDDC2 HDGFL3 HEATR3 HEXB HIP1R HIPK3 HK3 HLA-DQB1 HMGN4 HMOX1 HNMT HNRNPA3 HOPX HPGD HPRT1 HPSE HS2ST1 HSBP1 HSD17B11 HSD17B4 HSDL2 HSP90B1 HTATIP2 ICMT IDH1 IER3IP1 IFI35 IFI44L IGF2R IGFBP7 IGSF6 IL13RA1 IL15 IL18RAP IL1RN IMPA2 INSR IQGAP1 IQGAP2 IRAK3 IRF2 IRF5 ITFG1 ITGA4 ITGAM ITGB1 ITGB1BP1 ITGB2 ITPRID2 JAK2 JPT1 KBTBD11 KDELR1 KDELR2 KHNYN KIAA0930 KIDINS220 KIF1B KLF10 KLHDC10 KLRF1 KMT5B KRCC1 KTN1 KYNU LAIR1 LAMP2 LAP3 LASP1 LAT2 LCP1 LCP2 LDHB LGALS1 LILRA1 LILRA2 LILRB1 LILRB2 LIPA LMO2 LPGAT1 LRIF1 LRRFIP1 LSR LTA4H LTB LTBP3 LY75 LY86 LY96 LYN LYPLA1 LYSET LYST LZTS3 M6PR MACROH2A1 MAFF MAGT1 MAL MAN1A1 MAN2B1 MAN2B2 MAP2K1 MAPK1 MARCKS MAST4 MBD2 MCL1 MCTP2 MCTS1 ME2 MEGF9 MFSD1 MGAT1 MGAT2 MID1IP1 MINPP1 MLC1 MLH3 MNDA MOB1A MPV17 MPZL1 MRE11 MS4A4A MS4A6A MSRB1 MSRB2 MT1E MT1F MT1G MT1H MT1HL1 MT1X MT2A MTCH2 MTFR1 MTHFD2 MTMR11 MYCL MYD88 MYO1F MYOF MYOM2 N4BP2L1 NAAA NAB1 NACC2 NADK NAGA NBR1 NCAM1 NCF2 NCF4 NCOA1 NCR3 NDFIP1 NDUFAF1 NDUFB5 NEDD9 NEK4 NEK7 NFIL3 NID1 NLRP3 NME8 NMI NNT NOD2 NOTCH2 NPTN NQO2 NRAS NREP NSMAF NUMB NUP214 NUP50 NXT2 OAS1 OAS2 ODC1 OPHN1 OPN3 OS9 OSBPL11 OSTF1 OSTM1 P4HA1 PAK2 PAM PANK2 PAPOLA PAPSS1 PBXIP1 PCMT1 PDE6D PDHA1 PDHB PDIA6 PDK4 PDLIM2 PDLIM5 PDS5A PDXK PDZK1IP1 PECAM1 PELI2 PEX6 PGD PGGHG PGK1 PHB1 PHF21A PICALM PID1 PIDD1 PIGF PIGK PIK3CB PIK3IP1 PILRA PITPNA PKM PKP4 PLA2G7 PLAAT3 PLAC8 PLAGL1 PLBD1 PLCB1 PLEK PLPBP PLSCR1 PLXNC1 PPA2 PPID PPP2CB PPP2R3C PPP3CA PPP3CB PRCP PRDX3 PRDX4 PRF1 PRKCA PRKCI PRMT2IP PRPS2 PRUNE2 PSAP PSEN1 PSMB2 PSME2 PSPH PSTPIP2 PTBP3 PTEN PTGER2 PTP4A2 PTPN12 PTPN2 PTTG1IP PUDP PYCARD PYGL QKI QPCT RAB27A RAB2A RAB30 RAB31 RAB5B RAB7A RAC1 RALBP1 RAP1GDS1 RAP2B RB1 RBBP8 RBM47 RCAN1 RCBTB1 RCBTB2 RCN1 RDH11 RDX REEP5 RER1 RFC5 RFK RGS19 RHEB RHOH RHOQ RHOT1 RIGI RIN2 RNASE2 RNASE4 RNASE6 RNF126 RNF13 RNF130 RP2 RPA2 RPL36 RPN1 RPS6KA1 RPS6KC1 RRAGD RTN1 RTN3 RTN4 RXRA S100A11 S100A12 S100A8 S100A9 S100B SAR1B SAXO6 SCARB2 SCP2 SCPEP1 SDHC SEC22B SEC23B SEC24A SEC24D SEC31A SECTM1 SELL SELPLG SERBP1 SERINC3 SERPINA1 SERPINB1 SERPINB6 SETD3 SETX SFI1 SGPL1 SH3BGRL SH3BP2 SH3TC1 SHTN1 SIDT2 SIGLEC7 SIRPB1 SLC11A1 SLC25A11 SLC25A20 SLC25A24 SLC27A3 SLC2A6 SLC31A2 SLC35A5 SLC38A10 SLC39A6 SLC43A3 SLCO3A1 SLFN12 SLK SMAP1 SMC1A SMCO4 SMG7 SMPDL3A SMS SNAP29 SNRPD3 SNX10 SNX27 SOAT1 SORD SOX4 SPAST SPCS2 SPCS3 SPG21 SPTSSA SQOR SRBD1 SRD5A1 SS18 SSR1 ST13 STAB1 STAMBP STAT1 STAT2 STK3 STOM STS STX12 STX3 STX7 SUCLG2 SULT1A1 SYK SYNCRIP TALDO1 TAPBPL TARS1 TBC1D2 TBC1D8 TBCE TBXAS1 TCF12 TCF7L2 TES TFCP2 TFEB TFEC TGFBI TGOLN2 THOC7 TIA1 TLR2 TLR4 TLR5 TLR8 TM2D1 TM6SF1 TM9SF1 TM9SF2 TM9SF3 TM9SF4 TMBIM4 TMCO1 TMED10 TMED5 TMEM165 TMEM176A TMEM176B TMEM204 TMEM33 TMEM59 TMT1A TMX1 TNFRSF25 TNFSF10 TNS3 TOR1A TOR1B TPI1 TPK1 TPM2 TPP1 TRAPPC8 TRIM22 TRIM8 TRIOBP TRIP4 TSPAN31 TTC13 TTC38 TUT7 TXLNA TXN TXNDC9 TYMP TYROBP UBE2A UBE2D1 UBE2E1 UBE2J1 UBE2L3 UBE2L6 UBE3C ULK2 UPF3B UTRN UXT VCAN VDAC1 VEGFA VNN1 VPS13C VRK2 WARS1 WASHC3 WBP1L WDFY3 WDR41 WDR47 WSB1 WSB2 YME1L1 YWHAB ZC3H14 ZCCHC14 ZEB2 ZMAT3 ZMIZ1 ZNF106 ZNF318 ZNF638 ZSCAN18
